Paper: PMC10967381
Gene lists read by software from the paper's tables and supplementary files (Rummagene). Names were converted to human gene symbols, whatever the organism studied; row order is not kept.

Column: animals-14-00833.nxml-Table_1-Hub_Genes
Genes (13): CALM2 RAB27A ZP3 CD46 FDXR ZP4 CALM1 CALM3 ALB ACR PGR AREG SPAM1
